Gene lists read by software from the paper's tables and supplementary files (Rummagene). Names were converted to human gene symbols, whatever the organism studied; row order is not kept.

Genes (7): CCND1, CYP2E1, ERCC2, GSTP1, MTHFR, TGFB1, TP53
Column: 1479-7364-7-14.nxml--Gene
Caption: following types of cancer: BC, CRC, GC, LC and PC as shown in Table **4**  Summary of gene-gene interactions and the corresponding SNPs in these genesTGFB1EGFIL1BIL8MMP3GSTM1

Genes (7): BCR, BGLAP, GC, MMP8, PC, RTEL1, UBC
Column: 1479-7364-7-14.nxml--Cancer_type
Caption: following types of cancer: BC, CRC, GC, LC and PC as shown in Table **4**  Summary of gene-gene interactions and the corresponding SNPs in these genesTGFB1EGFIL1BIL8MMP3GSTM1

Genes (6): GSTP1, MMP1, MMP2, MMP9, TGFB1, VEGFA
Column: 1479-7364-7-14.nxml--Gene_associations
Caption: following types of cancer: BC, CRC, GC, LC and PC as shown in Table **4**  Summary of gene-gene interactions and the corresponding SNPs in these genesTGFB1EGFIL1BIL8MMP3GSTM1

Genes (6): CXCL8, EGF, GSTM1, IL1B, IL6, MMP3
Column: 1479-7364-7-14.nxml--Considered_phenotypes
Caption: following types of cancer: BC, CRC, GC, LC and PC as shown in Table **4**  Summary of gene-gene interactions and the corresponding SNPs in these genesTGFB1EGFIL1BIL8MMP3GSTM1

Genes (6): GSTP1, IL6, MMP1, MMP2, MMP9, VEGFA
Column: 1479-7364-7-14.nxml--Gene_1
Caption: following types of cancer: BC, CRC, GC, LC and PC as shown in Table **4**  Summary of gene-gene interactions and the corresponding SNPs in these genesTGFB1EGFIL1BIL8MMP3GSTM1

Genes (6): CXCL8, EGF, GSTM1, IL1B, MMP3, TGFB1
Column: 1479-7364-7-14.nxml--Gene_2
Caption: following types of cancer: BC, CRC, GC, LC and PC as shown in Table **4**  Summary of gene-gene interactions and the corresponding SNPs in these genesTGFB1EGFIL1BIL8MMP3GSTM1

Paper: PMC3686617
